Paper: PMC12863721
Source: Rummagene, which extracts columns of genes from supplementary tables. Genes are given as human symbols even where the study used another organism, and not in the table's order.

Column: 41380_2025_3392_MOESM2_ESM.xlsx-ST9_Mapped_Genes-Unnamed_1
Genes (179): ADD1, AMOTL1, ANKS1A, ARB2A, ARHGAP9, ARL17A, ARL17B, ASTN2, ASXL1, ATP23, BAMBI, BLK, BLTP3A, BRPF3, C1orf174, C1orf198, CAMLG, CAV2, CCND2, CELF4, CLDN23, CLPS, CLPSL1, COMMD7, CRK, CTSB, CXCL5, DBNDD2, DDX46, DEF6, DEFB134, DNMT3B, DOK7, DOP1A, DPH1, EEF1AKMT3, ELMO2, EPHA7, ERI1, EYA2, FAM167A, FAM228B, FAM86B1, FANCE, FDFT1, FERRY3, FGF6, FHL5, FKBP5, FRMD3, FUT9, GFOD1, GIN1, GLI1, GPR63, GRK4, GUCY1A1, H3C10, HCN1, HERC2, HGFAC, HIC1, HJURP, HNRNPC, HSD17B6, HTT, IGF2, ILRUN, INS, INS-IGF2, JADE2, JAM3, KANSL1, KIF3B, KLHL29, LHFPL5, LRP1, LRPAP1, LRRC37A, LRRC37A2, MACIR, MAML3, MAPK13, MAPK14, ME1, METTL16, MFHAS1, MGST2, MMS22L, MNT, MROH2A, MRPS30, MSANTD1, MSRA, MTMR9, NAB2, NCOA3, NDUFAF4, NEIL2, NEMP1, NFIB, NGF, NOL4L, NOP14, NR2F1, NSF, NUBP1, OVCA2, PACSIN1, PAM, PCBD2, PCDH17, PHACTR1, PINX1, PPARD, PPIP5K2, PPP1R3B, PRDM16, PRSS35, PRSS55, R3HDM2, RBMS2, RBMS3, RGS12, RGS7, RHOBTB1, RP1L1, RPA1, RPL10A, RPS10, RTN4RL1, SAR1B, SCUBE3, SERPINF1, SGSM2, SH3BP2, SHMT2, SLC24A3, SLC26A8, SLC35G5, SLC75A1, SMG6, SNAP91, SNRPC, SOX7, SPDEF, SPOCD1, SPRYD4, SRPK1, SRR, STAT6, STK38, TAF11, TAFA2, TBC1D7, TBKBP1, TCP11, TEAD3, TH, TIGAR, TLR4, TM9SF4, TNKS, TRIM32, TRPM8, TSC22D1, TSPAN2, TSPAN31, TSR1, TXNDC15, UFL1, USP15, USP17L2, USP40, WNT3, XKR6, ZMYND8, ZNF385D, ZNF76

Column: 41380_2025_3392_MOESM2_ESM.xlsx-ST9_Mapped_Genes-Unnamed_8
Genes (180): ADD1, AMOTL1, ANKS1A, ARB2A, ARHGAP9, ARL17A, ARL17B, ASTN2, ASXL1, ATP23, BAMBI, BLK, BLTP3A, BRPF3, C1orf174, C1orf198, CAMLG, CAV2, CCND2, CELF4, CLDN23, CLPS, CLPSL1, COMMD7, CRK, CTSB, CXCL5, DBNDD2, DDX46, DEF6, DEFB134, DNMT3B, DOK7, DOP1A, DPH1, EEF1AKMT3, ELMO2, EPHA7, ERI1, EYA2, FAM167A, FAM228B, FAM86B1, FANCE, FDFT1, FERRY3, FGF6, FHL5, FKBP5, FNDC3A, FRMD3, FUT9, GFOD1, GIN1, GLI1, GPR63, GRK4, GUCY1A1, H3C10, HCN1, HERC2, HGFAC, HIC1, HJURP, HNRNPC, HSD17B6, HTT, IGF2, ILRUN, INS, INS-IGF2, JADE2, JAM3, KANSL1, KIF3B, KLHL29, LHFPL5, LRP1, LRPAP1, LRRC37A, LRRC37A2, MACIR, MAML3, MAPK13, MAPK14, ME1, METTL16, MFHAS1, MGST2, MMS22L, MNT, MROH2A, MRPS30, MSANTD1, MSRA, MTMR9, NAB2, NCOA3, NDUFAF4, NEIL2, NEMP1, NFIB, NGF, NOL4L, NOP14, NR2F1, NSF, NUBP1, OVCA2, PACSIN1, PAM, PCBD2, PCDH17, PHACTR1, PINX1, PPARD, PPIP5K2, PPP1R3B, PRDM16, PRSS35, PRSS55, R3HDM2, RBMS2, RBMS3, RGS12, RGS7, RHOBTB1, RP1L1, RPA1, RPL10A, RPS10, RTN4RL1, SAR1B, SCUBE3, SERPINF1, SGSM2, SH3BP2, SHMT2, SLC24A3, SLC26A8, SLC35G5, SLC75A1, SMG6, SNAP91, SNRPC, SOX7, SPDEF, SPOCD1, SPRYD4, SRPK1, SRR, STAT6, STK38, TAF11, TAFA2, TBC1D7, TBKBP1, TCP11, TEAD3, TH, TIGAR, TLR4, TM9SF4, TNKS, TRIM32, TRPM8, TSC22D1, TSPAN2, TSPAN31, TSR1, TXNDC15, UFL1, USP15, USP17L2, USP40, WNT3, XKR6, ZMYND8, ZNF385D, ZNF76
